Source: Rummagene, which extracts columns of genes from supplementary tables. Genes are given as human symbols even where the study used another organism, and not in the table's order.

Genes (5): CCR2, CCR5, CSF1R, IL10, SELL
Column: 40169_2015_Article_47.nxml--Unnamed_2
Caption: tissue environment and by features of the specific injury initiator as illustrated in Figure **1**  Main monocyte and macrophage polarization population subsetsM2cIL-10TGF-βGCIFN-βHDLCD163TLR1TLR8CCR2

Genes (10): CCL17, CCL22, CCL24, CD163, IL10, IL13, IL1RN, IL4, MRC1, TGM2
Column: 40169_2015_Article_47.nxml--Unnamed_4

Genes (6): CCL1, CD86, IL10, IL4, IL6, IRF6
Column: 40169_2015_Article_47.nxml--Unnamed_5

Genes (7): CCR2, CD163, GC, HSD11B1, IL10, TLR1, TLR8
Column: 40169_2015_Article_47.nxml--Unnamed_6

Paper: PMC4384891
